Paper: PMC7476416
Source: Rummagene, which extracts columns of genes from supplementary tables. Genes are given as human symbols even where the study used another organism, and not in the table's order.

Column: supp_mcs.a004796_Supplemental_Table_1.xlsx-tier1_cosmic_ge5_coding_vs-Gene_name
Caption: Supplemental Material
Genes (8): ALPK2, CFAP251, CR1, KRTAP4-9, LURAP1L, MAFA, NCOR2, NR1H2
